Source: Rummagene, which extracts columns of genes from supplementary tables. Genes are given as human symbols even where the study used another organism, and not in the table's order.

Genes (11): ACTR3, DNAH9, FAM241A, FIGN, LRP1B, MAT2B, MSL1, RPH3A, SSTR1, UQCRFS1, ZNF521
Column: v1.xml-TABLE_2-Gene

Paper: PMC13639196
